Gene lists read by software from the paper's tables and supplementary files (Rummagene). Names were converted to human gene symbols, whatever the organism studied; row order is not kept.

Genes (339): GABRB2, DNAJC1, SHROOM3, AGBL4, FRAS1, FAT3, LRFN2, LINGO2, HSPH1, CSMD1, LRP2, CCDC88C, PLCL1, PDZD2, MAP1B, PARM1, KIRREL3, TLL1, ARHGAP42, NFIA, KAT6A, ZNF423, THSD7A, KCNQ5, SLIT3, GRK5, EPHA6, COL25A1, CDH18, EP400, CSMD3, KCNIP4, QTMAN, FGF14, ROR2, GALNT18, PCDH7, PDE1C, DLGAP2, GRM4, CDH12, MT-CYB, ZFPM2, RBFOX3, FAF1, BRINP3, SLC35F4, ARID5B, LRRC4C, WRN, ZNF804B, WWOX, UTY, CALN1, POU2F1, SLC44A5, ADCY8, ARPP21, SH3RF3, VGLL4, MT-CO3, PTPRM, CDH11, NKAIN2, CELF4, NDST4, ASTN2, MT-ND5, LUZP2, ABTB3, PPP2R2B, ARHGAP6, TMEM108, KLHL29, RFC3, FAT2, TMEFF2, PRKD1, STUM, PDGFC, NPAS3, SPOCK1, SPNS2, CORO2B, SLC26A7, SDK1, GAREM1, UPK3B, KHDRBS3, FARP1, CHST9, PLXNC1, NTF3, RSPO2, CEP95, UBE2E2, DCX, ADARB2, NRG1, PDSS2, NTN1, GNG4, STK32B, FRMD5, TMEM132B, SRGAP3, MACROD2, MAST4, PRICKLE2, CLSTN2, DSCAM, GALNTL6, PRR16, PLXNA2, DIS3L2, SNTG1, ALCAM, KIF26B, LRRTM4, STX7, NCKAP5, ST6GALNAC5, CMSS1, NWD2, ARHGAP11B, CARMIL1, MPPED2, ZNF804A, DAB1, NEK1, FBXL17, KCNAB1, PTPRK, CADPS2, GABRA2, GRM8, FGF12, ROR1, ANKIB1, SLC24A2, RERG, GRIA1, ROCK2, SERINC5, CDH4, CHL1, SPOCK3, CPLANE1, CPNE4, MEIS2, KCND2, SLC35F3, RYR2, CSTPP1, DOCK10, STXBP5L, GNA14, NLGN4Y, RBMS3, KCNMA1, SNTG2, AGPAT4, GALNT17, FOXP2, FSTL5, PLEKHA5, TBC1D5, BCL2, TRIM33, GRIK1, DISC1, KLHL14, HSP90AA1, ASIC2, EZR, UBR5, RNF220, PCBP3, ZNF385D, PCDH15, IL1RAPL1, OXR1, MAP7, PLEKHG1, AFF3, EPS8, STK39, NNAT, ACTG1, MCC, GABRB3, XKR4, SPHKAP, SNX14, TNR, DOCK1, UNC5D, SYN3, MB21D2, EPB41L3, FSTL4, EFNA5, TENM2, EDA, TMEM131, CHRM3, MDGA2, DGKB, CFAP299, RAB28, SCFD1, TMEM132C, LDLRAD4, RGS6, SORCS1, HNRNPC, KHDRBS2, KAZN, KCND3, THSD7B, PRKCA, TAFA2, GUCY1A2, SV2B, ZMAT4, MGAT4C, KCNB2, TSHZ2, RAPGEF4, MMP16, KCTD8, TUBB2B, DTNA, TMCC1, CDC73, GRM5, HS3ST4, NTRK3, GALNT14, CNTN6, CA10, HS3ST5, EPHA3, KIAA0408, ADGRL2, OPCML, IGSF21, XYLT1, SHISA9, PRKCE, HDAC9, ANO6, FHIT, MT-ND4, ARHGAP26, SENP6, CADM1, DMD, NTM, SEZ6L, TRHDE, SCAF8, NELL1, LRIG3, MID1, ACTB, H2AC6, MCTP1, ADAM23, TRPC3, PCDH9, PRKG1, CNTNAP5, NALF1, SCLT1, PRELID2, LRP1B, USP9Y, GRIK3, CNTN1, LHFPL6, LGR4, CHN2, CUL5, ENOX1, UBE3C, CNTLN, KCTD16, RAD51B, ABLIM1, GRID1, KCNMB2, EPHA5, GPC6, RBFOX1, TPST1, GRM3, UST, CPNE8, EYS, SHPRH, PLCB1, TENM3, TMEM131L, SIPA1L2, NRXN3, EBF3, AFF1, DPP10, CNTN4, NXPH1, PID1, EPHB2, SGCZ, GMDS, NHSL2, SYNJ2, FARS2, RNGTT, SEMA3A, ZFHX4, PARD3, KDM5D, ST6GALNAC3, ZCCHC7, SYNPO2, FRMD4B, NDST3, CSMD2, ZNF521, IQCJ-SCHIP1, PLD5, SOX4, DSCAML1, CDKAL1, TAFA1, RANBP17, EFR3A, MT-CO1
Column: vdaf016_suppl_supplementary_table_s2.xlsx-Aldinger_age_DEGS-Gene

Genes (2095): CLPB, DPH6, ARL13B, AMER3, ST7, PNPLA3, HIBADH, HPRT1, B4GALT1, SLC38A12, CLSTN3, CHRNA7, SCYL2, EPS8, P4HA3, RPTOR, CENPV, RAB1A, PPP1R14C, HIVEP3, ATXN7L1, SMOC2, PCCB, HECTD3, AMOTL1, WDR17, ZNF674, RPL30, GNAO1, TMEM132B, ADCY1, ZFYVE16, SEMA6A, DYNC1I1, PTPRN2, RUFY3, LANCL2, NAV3, PEF1, GALNT1, NR3C1, GRIN2D, LIFR, TMEM135, KDM6A, RORA, PCDH11X, PCCA, CLASRP, NXF1, SHROOM3, COMMD10, ARHGAP12, LRRN3, UBR2, ZC4H2, DIS3L2, ZNF14, FOXP2, ZBTB46, CNOT6L, CRADD, BCL2, KIAA1328, LATS2, STARD4, INVS, IL1RAPL1, PDE8A, OSBPL3, SNX1, RUNX2, CCT2, CXCR4, CLMN, SLC6A2, OPCML, ZNF423, SUGP1, OLFM3, LARP4B, IRAK1BP1, FAM131B, DCAF7, MACROD1, GRAMD4, TNKS2, LRRC37A2, EFR3A, TAMM41, SLC24A2, LCA5, FOXP1, NIPSNAP1, DOK6, MCF2L2, PDE4B, NBPF10, CLOCK, MEGF9, ZNF277, ARHGAP6, RPS27, SPEG, ADCY2, SREBF2, ATXN2L, LRP11, FBXL3, ZNF442, ZFYVE28, EPHA6, PIGN, MBP, ADAMTS14, SPOCK3, CACUL1, MYRIP, BICC1, UBE4B, BLZF1, PACSIN2, SOX5, EOMES, ABCA8, MTMR3, KIF16B, APOLD1, ATRN, RPGR, KCNIP4, CAPN7, ANTXR2, CDK14, RND3, BTAF1, DCHS1, ZNF346, UXS1, CKMT2, METTL15, C1GALT1, EPHB1, MTCL3, ATP8A1, ISLR2, PLCE1, KCTD8, RPS6KA3, UNC13A, TCF7L1, ADAM9, BRINP1, DNHD1, TNIP1, PPFIBP2, GABRB1, USP13, ZNF624, CDCA2, DOCK9, IPPK, SYT7, ABHD3, HSPA4L, SNTG1, GALNT10, RRM2, TBC1D1, ZNF335, MRTFB, ZFYVE1, MAST2, KANSL3, ADARB2, MVB12B, PRR5L, CELF5, SIPA1L3, PRORP, UBAP1, CCDC146, ABTB3, CIT, KCNH7, RPS2, ABCA3, SOS2, CDKAL1, NAV1, C5, CLCN5, ADIPOR2, C9orf153, GALNT18, WDR44, ROR1, DGCR6, PLXNA2, ZNF76, CCNK, NCAPG2, COG6, EGFR, WARS2, TOX3, GRM4, ATF7IP2, WBP2NL, SNX4, DCX, EFNB3, RLF, ELMO1, STAM, PTPRO, ARHGEF17, TNR, PRTG, ADAMTS5, TENM3, DGKG, PLXDC1, CKAP5, GPR176, SLC8A1, KCNH8, POC1B, ANKRD52, PIK3C3, LIMS1, SLC4A8, PLAGL1, COL25A1, CHCHD6, PGBD5, PCDH9, TAF2, HK2, ST3GAL1, LPIN2, IGF2BP1, WDR1, SEMA4A, PHLDB1, IP6K1, ZNF25, PBX4, MGAT5, KIF1C, TAF4, LRCH1, EZH1, PDE3A, DBI, SCLT1, RGS6, TP53I11, CEP170B, FOCAD, AQR, EYA2, FZD3, MELK, WDFY2, CCDC102B, AACS, ATP8B2, RPS19, OSBPL5, SH3KBP1, PLCB1, STS, CPNE8, CFAP251, EPHB2, POLR3E, LPGAT1, PRDM5, NPHP4, H2AC6, ZNF521, ZNF407, LEPR, NARS2, CERKL, ETV5, BCAS3, DAPK1, ME3, UBL3, USP3, HERC1, CDH7, NEFL, DUSP18, NEK11, MAT2A, NCOA3, SUFU, CEP120, FAM110B, UNC5B, ADIPOR1, LRRTM4, ZNF214, SLC20A2, MAP3K5, SPRY4, GFRA1, MYO10, SAMD5, FAT4, LURAP1L, COPG2, HDAC9, GCNT1, EPG5, FST, ATP6V1C1, AFF1, CCDC40, PTMS, USP6NL, METRN, PDIA5, MT-ND5, HERC3, SLC35F3, DENND2B, GALNT14, QTMAN, ERGIC1, FRMD6, CCDC85C, USP9Y, NIPAL3, ZNF670, FBLN1, TENM1, PAIP2B, SEPTIN9, MYO16, CDH4, SOBP, TMEM132C, FTL, CDH23, FSIP2, EIF5, RFX2, NR2F1, PHF2, ZZEF1, TTC12, KIAA1549L, GARNL3, DNAJC1, GABRG3, PRSS51, STMN1, ZNF804A, SNAP91, FRMD3, NES, TENM4, AP4S1, CACNA1A, PRPH2, KCNT2, HECTD2, CNGA3, DGKH, PTPN23, EXOC3, ZNF385C, IGF2BP3, DUSP16, DHX34, CDH8, FCHSD2, HMGA2, BTBD2, ZNRF3, SOX6, SPHKAP, LPP, PPFIA2, DHRSX, MAP2K5, IKZF2, PLEKHG4B, MUC20, THOC7, NR6A1, QPCTL, RSU1, MAPK4, REEP3, IGFBP7, SORT1, EXOC1, LMBRD1, BTBD9, RAB3B, STRN, DLG2, LNX2, AMMECR1, MAPKAP1, SLC6A15, EFNA5, GMDS, SEC16A, ZNF789, FAM171A1, ABCD3, SYCP2, TTN, GPR161, POLN, KRABD4, RAB7A, MARK4, PPP2R2B, GALNT2, QRICH2, PPRC1, ATP7B, SCN2A, KLHL5, ELK3, MAPK10, OSBP2, NOTCH2, MARCHF3, RPS24, HUNK, SEMA5A, DOCK10, TNFRSF19, MTR, PTEN, GABRA2, SEMA5B, PLEKHG1, GAL3ST4, PHYHIPL, SMG5, BMPR1B, TMEM184C, SEMA4F, KIF4A, PIK3R2, PDHX, IRS1, RSPO3, ARHGEF6, TNFRSF21, P4HB, RPS4X, CNTNAP3B, MAK, HS2ST1, WWOX, IGSF9, DENND6B, SIPA1L2, NKAIN2, MTA2, GAS2, TRIM9, RPL32, PTMA, FANCI, PLCL1, GRIK2, SGIP1, FRAS1, GAD2, PCSK5, COG3, ATG7, ITPR3, INPP5F, TYW1B, FSTL5, KALRN, RHOBTB1, PXDN, WDR59, IGF1, ENOX1, GPR137B, WNK2, TCERG1L, HSPH1, AADAT, CRIM1, PDE10A, SESN1, KNTC1, TTC27, CNTN2, AATF, BCL2L13, CNR1, NRXN3, TMEM45A, NDRG4, B4GALNT3, GLUL, COL11A2, HERC4, AARS2, ARFIP1, RNF38, NCAM2, SERPINI1, GPBP1L1, CCDC62, MED23, VPS39, CENPP, TRIM35, LRRK1, AXIN2, MAP3K13, ABHD12, STK33, ZEB2, SH3PXD2A, C2CD2, GRIK3, XPO6, CUL9, VPS54, EFCAB13, SLC16A7, MYO5C, GXYLT2, P4HA1, CCDC138, ITGA7, STK39, TAF3, CHRNA3, GPATCH8, CEP112, MAPKBP1, L3MBTL3, RYR3, VPS45, FBN1, SLC19A1, PRR12, SNX30, DMD, RNF2, TANC1, MCC, ITSN1, PREX1, STOM, RPS21, ST6GAL2, OSBPL6, LRBA, PARP11, LTBP1, GPRIN3, ARHGAP11B, MMS22L, SH3RF3, ZBTB39, FGF12, SUCLG2, DDX3Y, ZNF75D, TET3, UNC13C, RIT2, BMPR2, WDR26, KCNJ6, LRP8, CADPS2, FIGN, SPRED1, ENTREP2, CRISPLD2, ITGA2B, RAB39A, UNC80, NAB2, PIK3R4, DDX10, FBLN5, ATF1, FAT3, SDK2, HPCAL1, NCALD, AP2A2, ZNF385D, FAP, WWP2, C1orf159, RPL37A, RPS18, TRERF1, CNTN1, TBC1D22B, DTNA, HECW1, MED27, EBF1, GAS6, KIF26B, KLHL13, SLC25A30, MFSD6, RAD18, RC3H2, PPFIBP1, SLC22A15, ZMAT4, MGAT5B, SNX29, AR, BCL9, RAPGEF5, ANAPC4, ARHGEF40, OGFOD1, PPIL4, JUN, CAMKMT, H4C3, ARHGAP44, PRKCE, DISC1, SLC8A3, KCND2, ZNF362, MARCHF8, OSBPL7, L1CAM, GNB4, CHIC2, SETDB1, MTA3, PRKAR2B, CCND2, D2HGDH, FUT8, FAM219A, DOP1A, INPP5A, EEFSEC, SMPD3, CDH18, SLC1A6, MKI67, PPP6R1, ATXN1, ROBO3, RPS28, LUZP2, PEG10, NCAPG, QKI, ADAM23, CPNE4, GSTCD, HSPE1, RAPGEF4, PPP1R10, ZNF235, DPY19L1, NTRK2, TSHZ2, C2CD3, SLC17A5, ANK3, PELI1, CNTN3, HCN1, FAF1, ELP4, DENND1B, SPDYA, FBXO16, RIMS2, ACADSB, SLC25A24, RABGAP1L, FAM78B, ADAMTS6, BACH1, ABCA9, RERGL, PLD5, GCNT2, SEMA7A, CCNJL, CDCA7, MGMT, KCNC2, GEMIN8, ATP2B4, ZC3H12C, COL12A1, ATP11A, NEFM, FAM124A, SSH2, ALKBH3, ACTB, SLC1A3, RTN2, KLHL22, TTLL11, PEX3, REPS2, XKR7, OBSCN, GALNT15, CRACD, PLCL2, IFNAR2, IFT88, DGKD, SEZ6L, KANSL1L, CAMK4, CDH13, GRM3, P4HA2, PEX11B, ATP8A2, MED14, CNTRL, COL27A1, TTC39B, GADD45G, RASA3, TBCE, TPM2, GALNT11, EYS, ARHGAP10, INTU, ADAM11, PRIMA1, TMTC2, FLRT3, JARID2, MEIS2, SH3BP4, TUBB6, TUBA1B, DLL1, HMCN1, ABCG1, GALNT12, PLXNB2, ZSWIM5, FAM117A, GAPVD1, SEMA3C, SH3RF1, RPL17, NUP153, CCDC148, CYB5D2, RPLP2, MARCKSL1, CCDC30, KLF8, DCP1B, SCFD2, ANKHD1-EIF4EBP3, APH1B, RNGTT, KIF27, LRCH2, ATCAY, BCAS1, ANKS1A, RPL34, WNT5B, SEMA3D, BCAR1, MAMDC2, ECT2, PLEKHA7, ZHX3, SMARCAL1, DGKQ, TICRR, ZC3H11A, B3GALT2, SAMD14, KANK1, OTUD7B, TGFBR2, SLX4IP, CHST11, SYNE1, LAMA1, NMNAT2, DCUN1D4, ANKRD44, NXN, CARHSP1, SLC25A12, HERPUD2, TBC1D8, POLG2, PRKCB, COL4A4, PTPRJ, NLGN4X, GULP1, SLC36A1, SUSD1, ELN, SLA, CSMD1, CNTNAP4, ARHGAP28, HYCC1, DPYD, GPC1, TDP1, TAB3, PRICKLE1, PTPRZ1, CDC14B, SMG1, SLIT2, ADD3, KMT2D, ZRANB3, ATAD5, HMGN4, WDR72, OTUD7A, MFAP3, DMGDH, RBCK1, SLC39A11, CTNNA3, GALK2, PPA2, IQGAP2, FHL1, MYO5B, KIF18A, TTLL9, LSAMP, PDSS2, COL18A1, SIK2, KIF13B, RAP1GAP2, PPP1R1C, ITPR1, ASCC2, TMEM196, ABCB7, SPRY3, CLVS1, PGM5, SNCAIP, HOXB3, PRTFDC1, POU2F2, GPC6, NOL4, RASSF2, PRKAR1B, RPS23, ANKRD36, KIAA1671, PPIP5K1, SOS1, PABPN1, DKK2, CMSS1, RBM19, IKBIP, BNC2, SYNDIG1, FAM53A, STK38L, BRIP1, HMGCS1, ZNF81, PIK3R3, ZNF276, GTF2H5, CACNB2, PPP1R9A, RNF217, SHISA9, LMO3, ZNF644, ADCY9, ACSL6, ST8SIA2, MED12L, PHLPP2, MYT1L, ZFYVE9, MBD2, ZDHHC15, PCDHGA11, BLTP3B, NF1, TMEM232, PSD, PRKACB, HHAT, TCERG1, SNTG2, ZFYVE26, SPATS2L, ANKFY1, ST8SIA1, CSGALNACT2, KIAA1217, PRKCA, IDE, TMEM65, TRPS1, GUCY1A2, RGS3, PREP, GYS1, PRDM10, COL4A5, SGTB, TEX2, PARP16, TPK1, RNF175, GSG1L, STARD13, C2CD5, RBMS1, SHPK, CCSER2, RFTN2, ZIM2, METTL25, SPOCK1, DAB1, RHPN2, FEZ1, PSD2, SGCE, GLI3, CRB1, ARHGAP42, ACAD9, JUND, PLXDC2, DUSP22, TMEM116, ARPP21, SORCS2, L3MBTL1, VWA5A, RPS6KA2, DGKB, FBXO33, SYNJ1, TOR1B, GLRB, TRDMT1, CLSTN2, DKK3, TRPC5, SLC16A10, DENND4A, GABPB1, GRHL1, CNTNAP5, NIBAN2, CDK8, KIF13A, FAM120B, ACACB, DIP2A, PLCG1, PDE1A, EFCAB5, TMEM63C, NTM, RPGRIP1L, CENPI, TRAM1, RAB27A, WDR37, ARHGAP26, PROS1, CTNNB1, TRPM3, KIAA0753, SMURF1, DENND4B, PIEZO2, ZNF250, SLC12A6, PDZRN3, DYNC2H1, KAZN, ARL17B, CDYL, SNX14, LCOR, NCR3LG1, RPL22, RNF19A, MCF2L, TTLL7, XKR4, SLC1A4, MAP3K9, EIF4G3, TMEM260, CHL1, GATAD2A, PLCZ1, NDST4, XPR1, RAD52, UVRAG, ST18, MAP3K1, VAV2, BEGAIN, DPY19L3, HID1, PDE7A, PPM1E, DROSHA, VPS8, DCUN1D2, NIBAN1, UBE3C, CACNA1D, PARD3B, TSHZ3, ETV6, SDCBP, H1-0, RCN1, CAMK2G, WRN, TRPC1, NT5C2, TSPAN9, ZMIZ1, HNRNPA3, NTRK3, MAN1A1, ZFHX4, IQCH, HS3ST3A1, PROM1, ZDHHC21, CORO1C, ERMP1, CHST8, ZNF438, BCR, CDC25C, MYO18A, HLCS, PDGFC, PPP1R21, BAZ1A, CASZ1, LDLRAD3, NALCN, ADAM32, ASCL1, PLEKHM1, AKAP10, AMPH, STRBP, METTL21A, NLK, AGTPBP1, DSCAML1, POLR3B, MDK, UFL1, ANKH, AFF2, RBMS3, PRKAG2, PID1, PCNP, BSN, MOV10, THADA, TASP1, AASS, NUP88, SIPA1L1, DYRK1A, TBL1X, ATM, SCARB1, CA10, ODAD2, NCKAP5, LYPLAL1, DENND3, FARS2, DNM1, ANKAR, KLHL3, KCNA1, ST3GAL3, SGSM1, RIMBP2, ZNF211, ZSWIM6, RPL27A, PEX5, DOCK11, SET, S100PBP, SPON1, SCN3A, ADAMTSL1, LRFN5, DNMBP, ATG10, TBC1D23, PRMT8, APTX, SGSM2, UBE3D, KCNK1, ST7L, ERCC8, ST6GALNAC6, TEAD1, CBFB, KCND3, STYX, VAC14, ACSL1, DNAJC27, ZBED4, BBS9, CBLB, SLC9B2, XYLB, ASCC3, ENOX2, C20orf96, FBN3, SORL1, SEMA3F, RHBDD1, TMEM200A, NTF3, MAP7, PMS1, ZWILCH, ZNF846, WSCD1, MAPK8, IGFBPL1, ANO5, DCUN1D1, CALD1, AMBRA1, NFATC4, ROR2, ARRB1, EFCAB14, FBXL4, KCNQ3, HIP1, ASTN2, CABLES2, SEL1L3, SPNS2, GAS7, RNF43, POLE, PLEKHH2, UNC5A, LRRC49, CFAP418, FREM1, MGAT4C, CCBE1, LIN7A, CHIC1, VWCE, MT-ND6, ACVR2A, ZNF385B, RBMS2, WWC1, SLC18A2, THSD7A, EHBP1L1, BMP2K, SMG6, GABBR2, CBLN1, FOXN4, PLCB4, CDK19, MTMR14, FAM13A, PARN, AKAP12, VCAN, PLOD1, AVEN, CSMD2, ZNF135, ABLIM3, LRRC4B, SNX25, HAPLN1, DBF4B, RPLP1, BCL2L1, TAFA2, NEUROD1, POLE2, ATG4C, KAT6A, IGFBP5, AGPAT3, ELAVL2, SLC27A1, RPS15, ZNF623, MAML2, HTR2C, ARHGAP39, SSTR2, NUBPL, DNAH1, RPS26, FGD1, SPIRE2, MYO1E, ADAMTS7, REEP1, ARAP2, SLC25A16, FHOD3, CRPPA, UBASH3B, DCC, RPS7, KRI1, MED15, FRMPD3, ARVCF, SOX11, FILIP1L, IFT172, UTP23, SMAD6, ADAMTSL3, GDAP2, HDLBP, APBB2, GRIK4, GPD2, ZNF529, FHIT, STX1B, CEP85L, MGST1, IQCK, PHLPP1, RPL15, ADAM17, CAMKK1, ADCYAP1R1, TOX, RNF40, CTTNBP2, CCDC171, ABLIM1, ACSS3, FAM120A, SLIT3, ITPKB, TRIM26, RAB3C, TRIM71, PITRM1, SLC38A10, MAP3K3, ASAP2, HES6, CNOT3, MLLT11, KIAA0408, RNF24, PHPT1, SEC24B, CAMK2D, FBXL7, PNPLA7, SMAP1, ANKDD1A, COL23A1, GRIP2, LRRC4C, ABCA1, FDFT1, CDH12, PCBP3, HEG1, TGFB3, ABTB2, KSR2, GABBR1, TNFSF13B, CACNA1G, UNC5D, DPF3, WDR27, HSP90AA1, ACOX3, IGSF21, JAM3, TVP23C, PPM1L, DNAH12, LAMA3, PCYT1B, SLC26A7, TMEM130, NEGR1, ATP10D, GTF2H1, SPPL3, DEPDC5, TBC1D9B, DTX1, TFCP2, HFM1, NEK1, CACNA1C, DAB2IP, FRMD4B, NINL, CAPN5, PARD3, FGF14, RAD51B, SMC4, NIF3L1, PPP2CB, PTPRR, ZNF382, HHIP, CCNJ, FSCN1, MBNL1, NALF2, PITPNM3, SIK3, STX7, DNAH7, SEC31B, SLC44A5, PLCXD3, ZFPM2, MASTL, CYTH3, CLIP4, NOS1AP, SPOCK2, RAB27B, NXPH1, MSH2, PCDHGB7, SULF1, MCU, NUDT13, TCP10L, WSB1, SYCP2L, TBCEL, NRIP1, MAP7D2, COX10, KCNIP2, TSPAN18, LPCAT4, VPS13A, CPEB4, ANO6, DNAH6, STXBP5, ZNF652, GREB1, ST3GAL6, SYNGR1, PKP4, NOTCH3, STMN4, ABCB10, TBC1D32, POLR1A, SASH1, ATP2B2, QTGAL, GAS2L3, SLC25A21, PRDX1, MPDZ, DSE, LRIG3, DACH2, SNAP25, IQSEC2, DCDC1, BMP7, CLCN2, CLVS2, CNKSR3, ACVR1B, CDC27, LRRC37A3, SGMS1, SEC22A, KIF18B, CHST9, ATF6, RASSF7, RFX4, RREB1, ELOVL6, NLGN2, MYO15B, AHCYL2, MID1, ST8SIA5, SLC24A3, TIMP2, GSN, STX8, TNFAIP8, GLRA1, KHDRBS3, RGS7BP, POLB, NKD1, GRM7, TAF4B, THBS3, AK8, RPL21, SORBS2, APC2, KLHL8, ZNF709, RAI14, TMEFF2, ESYT2, MMP16, KHDRBS2, LEF1, ABCC1, RPIA, LRCH4, CUX2, USP37, DZIP1, STK10, GCLC, ASXL2, MTRR, PDE9A, ILRUN, PSME4, EPHA3, LRP2BP, UBA6, BMAL2, CALM1, CNIH3, SLC23A2, CEP192, RPS13, LIMCH1, MYLK, PEAK1, MIPOL1, UBC, ZNF333, DPF1, SUCO, PCBD2, ASAP1, ROBO1, STIM1, CSMD3, ASIC1, NBAS, LCLAT1, SLC1A2, PRPF40B, LMTK1, SYNPO2, SEPTIN4, STON1, PLXNC1, ETV1, RYR2, BMP5, RNF220, CADM1, NEK7, LNPEP, GOLGA4, GAP43, ARHGAP23, GLI2, CDH24, ELOVL2, SRGAP2, CEP72, LPIN1, SEMA4D, HACL1, NAALADL2, AGO1, DENND5A, SPAG1, SHANK2, NDST1, GREM2, CCDC88C, TTC38, MARCHF1, ANKRD18A, STK11IP, PTN, RORB, HS3ST5, MTM1, RNF152, C8orf34, ADNP, WFS1, ORC5, MYSM1, ZC2HC1A, C11orf87, EPB41L3, CHN1, EPM2A, KIF11, SLC9A5, SYNGAP1, COL21A1, UBE2E1, NMNAT3, EFNB2, IQGAP1, R3HCC1L, ZSWIM3, RASA2, FBXL17, PDE1C, LMX1A, RAB28, LSM4, KMT2A, ATG2B, SEC14L1, EDEM3, SLITRK5, PHKA2, HSD17B4, HIVEP1, EML5, NHSL2, DOCK1, NDST3, AUH, TSHZ1, LRRFIP1, BBX, ZNF483, FAT2, ZNF850, NSMF, SMOC1, SMO, LSS, PRUNE2, LRRC69, ABAT, CTPS2, RASSF3, KSR1, PBX3, SAMD4A, BMF, KIF21B, TIPE3, SLC4A10, RTTN, SLC35G1, ARMCX4, LAMC1, TRAF3, NALF1, SLC6A1, RALGPS2, RBFOX1, PRELID2, PAOX, PTDSS1, SCD5, CNTLN, KCNMA1, TES, DSCAM, COLGALT2, CDK4, ARAP1, RAB6A, FBXO32, AVL9, CABLES1, ZNF44, SNX9, CALU, ANKS6, PRDM15, CC2D2A, KIF19, KIF3B, COG7, SAMD3, CNTNAP2, TLE4, KHDRBS1, TESK2, SCMH1, ABCC4, KLF7, CDH2, SNX13, KIF15, UTRN, FGF13, NETO2, CCDC175, MEX3A, CBLN2, PPP2R1B, RPL35A, AURKB, NICOL1, LAMA5, ATP1A2, PILRA, ATP13A3, STXBP4, FAM169A, MB21D2, TMEM164, ZNF692, USP53, CDC45, SLC38A6, NADK2, ABL2, PDZD2, RADIL, CPSF6, VEGFA, ARHGAP29, NAA15, POU6F2, DMPK, NRF1, GALNT7, UNC13B, KCNB2, CNKSR1, COL11A1, ANTXR1, RGS9, SV2B, RNF13, SRRM4, ATP9A, GGA2, DDAH1, RALYL, CALN1, CLEC2L, ZNF718, COLEC12, BCAT1, GRM8, AGBL4, LMO4, LZTR1, RPS6KA1, SPSB4, SUPT3H, KCNMB4, PCSK2, SRBD1, SFPQ, CDC42SE2, STXBP1, SLC22A23, MEGF6, CLDN11, TMTC1, CAP2, DIAPH2, DNAJC13, LHFPL2, PIGL, TTC21B, INTS4, KCNIP1, DDAH2, PLXNA3, E2F5, H1-1, CHD2, AIG1, RSPO1, PLXNA4, HM13, TMEM123, ZFP36L1, BICD2, FAM111B, MPPED2, TLL1, CDC25B, OXR1, TRAK1, HIBCH, GMEB2, BUB1B, PAICS, PPFIA4, CADM2, TRHDE, TRRAP, MCM9, KDM4C, EIF2AK3, TMEM181, POLA1, RPS29, GAB2, SETD1B, PTPDC1, CHD1L, PTPN13, PTPRE, RGL1, FHIP1B, FKBP15, PAXIP1, TCF25, SEMA3A, PALLD, NUAK1, MARCHF4, SLCO3A1, RNF34, ZNF611, EBF3, DCHS2, EPHA7, HYDIN, INTS8, WDPCP, SKA2, ANO4, DNAJC6, VWC2, PIGB, NTNG1, ZIC3, NBPF15, FAM135B, PHF21B, MMP24, TMSB4X, RIMKLA, FRMPD4, STXBP5L, BRINP3, STARD9, ARID5B, RELCH, SLAIN1, ATP8B1, NBPF20, PEX5L, SYNJ2, MAGI3, PTPRG, SFMBT2, PHC3, CAMK1D, ARL6IP1, SPATA6L, OPHN1, LIG4, DISP1, APAF1, SERINC5, CEP128, NETO1, USP8, ZNF814, ANO2, PAAF1, SPIDR, SLCO2A1, ATL1, GRIN2A, PRICKLE2, PAK4, RANBP10, CCNT1, INPP4A, SYT5, MTUS1, RAD50, DNASE1, MTMR1, RPS8, APBA2, LIN54, ECD, DMXL1, TMEM38B, FBN2, FLRT2, ALK, SLC30A6, EDA, TCN2, EXOC2, GCFC2, GALNT9, TMED8, MAP3K14, DNAI4, PDE3B, GPR158, MYO1B, CHRM3, PITPNC1, BEND6, PTCH1, CYB5R4, PDLIM5, SBF2, ADCY7, COG5, CACNB4, PIK3CB, CCDC18, CCDC13, KCTD1, EEIG2, IBTK, CTDSPL, CD200, DPH1, ZNF251, BMPR1A, PLCH1, LINGO1, NSMCE2, SH3GL3, PTPN2, SYTL2, MN1, NNAT, LHX1, MGP, LRP1B, NUF2, PCDHGB3, SPC25, GRIA1, FAM117B, NKAIN1, DIAPH3, ANO10, PLAA, ARHGEF4, RELN, ROBO2, RANBP3, SPOPL, ZNF425, NFX1, FANCL, FRMD5, FREM2, GRIK1, ANK1, NPAS3, RPL5, ARRDC3, DRAXIN, FAM120C, CDH20, NYAP2, EDIL3, KAT2B, ASPM, GRIA2, SEZ6, FOXK1, MCTP1, CREB5, FUT9, VTI1A, PTPN14, DNAH14, PTPRK, PCDH19, RANBP17, RIC8B, ARID2, IPMK, CLUL1, SLC25A13, PLXNB1, CALM2, FAM135A, ZNF133, MNAT1, TEK, HMGB2, VWA8, RBBP8, CHN2, ALG9, PARVB, GRK5, RPS6KA5, HIF3A, ZNF608, PCLO, ARFGEF1, GALNTL6, CDK10, KLHL32, NMD3, GABRB2, KCNAB2, SRGAP3, SYT6, AFAP1, HIVEP2, CNTN6, LRRC1, UFSP2, SLC9B1, WDTC1, STAT5B, CCDC125, AMER2, PHF21A, SHC3, CTC1, ZNF823, EXOSC10, MBOAT1, FCHO2, PARM1, PCDH17, MDGA1, CRIP2, RASGRF2, POLR3C, ABR, WWTR1, TMEM120B, GRM1, IMMP2L, PIP4K2A, CDKL1, RECK, NDUFAF2, TTLL1, MED12, HIPK3, ABCC8, ZXDC, NBPF1, GLDC, AFG2A, B4GALT6, LRSAM1, SEC24A, RERG, PLEKHG2, RCBTB1, SGCD, FARP2, SCUBE3, ZNF578, ASPH, TNC, SNX10, H2AZ1, ZNF79, ZKSCAN8, RNPS1, AXIN1, HEATR5B, KIAA0825, SFRP1, ATXN7L2, RFC3, KDM3A, SRCIN1, USP20, OBSL1, ALDH1L2, ELAPOR2, CDC14A, OPRM1, PCDH7, NHLRC2, GALNT13, LRRC7, TROAP, CDKL2, CATSPERG, MYH10, KLHL29, MIDEAS, KCNAB1, ZER1, NRP2, TMEM108, BCL6, DGKE, PDZRN4, SLC4A4, DMXL2, ZNF41, CEP85, DLG5, ITPR2, ENOSF1, UCK2, SYN3, MBNL2, ZMYND11, LRP5, EPHA4, EXOC6, MOSPD2, ZNF487, METAP1, ERI1, PCARE, SSRP1, PALD1, CSRNP3
Column: vdaf016_suppl_supplementary_table_s2.xlsx-MB_vs_Aldinger_age_DEGS-Gene

Paper: PMC12046312 (part 1 of 3)
